Source: Rummagene, which extracts columns of genes from supplementary tables. Genes are given as human symbols even where the study used another organism, and not in the table's order.

Genes (63): LY6K SLC22A2 BAIAP2 GABRP HSD17B8 IL22RA1 GCNT2 SRGN HRH1 CYP2W1 TRIM39-RPP21 IER3 ARRB1 NHSL3 COL4A1 EP400 ABR LPAR5 KRT16 KRT24 OLA1 COL18A1 CAPN2 ART4 SVIL ABCB4 CAPS FBXO2 CUX1 IL1RN RAB11FIP1 ZNF217 SH3TC1 SLC39A2 PKP3 CBLC NR2F1 SOX15 SLITRK5 C6orf132 P2RY6 TOLLIP NDRG1 ARHGDIA BACH2 MRM3 SLN NAXD ZC3H11A SH3BP5 EIF4E NLRP3 VTCN1 HLX TINAGL1 ODAPH PTDSS2 ZFP36L1 SMYD1 GJD4 METTL24 RIPOR3 DCN
Column: pgen.1005583.s008.xlsx-Table_S2_tsHR_genes-Unnamed_3
Caption: other [6]. This was the case for amnion, muscle and pancreas (Tables 1 and **S2**)  Genes associated with tHRs.(XLSX)  Click here for additional data file

Genes (12): DPT PGBD5 ITGBL1 NFATC1 IQCE UNCX LTBP1 DNM2 BCL11B C1QTNF1 DNM3 SLC45A4
Column: pgen.1005583.s008.xlsx-Table_S2_tsHR_genes-Unnamed_12
Caption: other [6]. This was the case for amnion, muscle and pancreas (Tables 1 and **S2**)  Genes associated with tHRs.(XLSX)  Click here for additional data file

Genes (300): FGFR4 NCOR2 ABR VWA1 ADGRF4 TNF S100A9 XRCC3 B3GALT6 PPP1R16A SORBS2 LMNTD1 SLC45A1 IL1RN SNAP47 MCC TLR6 ARHGEF3 LRP5 VPS28 EMP1 ARHGEF10 KIFC3 TMEM184A DMKN CYP2C18 CDSN ELF5 INS-IGF2 LPCAT1 SYT8 IRS2 POU3F2 S100A2 ADPRHL1 IVL AMZ1 ACAP3 TAP2 ANKRD2 BLNK C15orf62 CDC73 TNNT3 NAPRT KIF13A PLEC TSPO2 MYEOV RBBP8NL SLC4A1 TREX1 MCF2L EIF4E SACK1A CAPS ZFAT AHNAK LRCH1 PSCA LRRC28 CMBL ZFP36L1 SLC9D1 ANKRD65 ITPRIPL2 TCIRG1 PNPLA2 CLIC3 SEPHS1 BCAS1 MRPL23 GATA3 KIFC1 PTDSS2 THBS1 BMERB1 FAM20C SPRED2 EP400 TRIP10 RAC1 SLC49A3 MAPK15 RASA3 S100A14 ECHDC3 ERLIN2 USP7 SRC HEXIM1 FAT1 NXN CIBAR2 ERLN BOK EPS8L1 LPAR5 BBS2 ACOX3 LAMB4 SLCO4A1 MBP PRUNE1 TAS1R3 APOL6 FXYD3 UBXN11 LFNG FBRS DENND2B SDK1 FAM180A FAAP20 TRIT1 VARS1 B3GALT4 BCL2L1 WBP2 RCC1 CD59 EIPR1 ASZ1 TRIM29 ZNF750 ALDH3B2 S100P SP100 KCNQ1 LGALS1 LAMB3 IFFO1 DNAAF5 KDM2B A2ML1 LAMA3 MAP1LC3B2 IRX1 PRKCZ MSLN KANK2 MYT1L BAIAP2 PRDM1 COL11A2 SUN1 MR1 FOXF1 ARID3A TTYH3 FIS1 HLA-DOB MYO1G BLCAP HIF3A SBNO2 CNTN4 CHLSN MAD1L1 COL17A1 IFT38 GNG7 IRF2BP2 DUSP1 NFKBIA KCNN4 MYL5 KRTDAP CMIP SLAMF8 RGS12 PIEZO1 IQCN AFAP1 FBRSL1 RNF222 ELF1 MISP TBCD ARHGAP40 JUP AHNAK2 KRT17 SULT2B1 TMEM95 SEMA3B MIB2 GNA12 MYL2 TNFSF4 TBX2 MAB21L4 LDHD IL36R STING1 RHOD CHD3 AGO2 CLDN4 PKP3 FREY1 SPTBN5 KRT4 AP2A2 TEF FOS KLF6 TMEM79 MICAL2 PLXNB2 ACER1 BBC3 ADAP1 NT5C3A TNS3 AIM2 YPEL5 LY6G6C CYTH3 SH3BP4 BTN3A2 TDRP PRKAG2 KRT5 PWWP2B TNFAIP8 COL18A1 CAMK2G CASS4 SRGN UNC5CL KRT80 LASP1 STOX2 SLC25A22 MXRA8 KDM4B KCTD1 RGS10 MGAT5B CAPG DDR1 PER2 ATF6B DIP2C SP140L METRNL HTR1D GJB3 TMPRSS4 PTK6 CALD1 MFAP2 NOD2 UBB KSR1 BCAR1 CIDEC BATF ACY3 BTBD3 SNAI2 SBK2 PCIF1 MPIG6B FRK ASAP1 SPATA13 NECTIN4 RPTOR EPB41L1 VWA7 ST6GALNAC1 SH3BP5 SFT2D3 DAPP1 KRT78 BOLA2 GPC1 GSDMC TNXB EMILIN2 SLC16A3 MTMR7 ASCL2 THEMIS HSPA2 HIVEP3 GNA15 AVIL DHRS3 PXN METTL26 MAL2 FOXK1 TM4SF19 MAPK8IP3 TPPP BEND4 CALHM3
Column: pgen.1005583.s010.xlsx-Table_S4_dDMR_genes-Unnamed_3
Caption: pancreas 449 and 1,017 undergoing LOM (amnion 388; muscle 482; adrenal 136; pancreas 61; **S4 Table**)  Genes associated with dDMRs with gain and loss of DNA methylation.(XLSX)  Click here for additional data file

Genes (368): TNFRSF18 CBFA2T3 SEC14L3 SLC67A1 PROC SYNJ2 MGMT ZNF556 STK24 SYBU THEM5 TNNI2 FILIP1 ZBTB18 SCGB1C1 SH2D7 LFNG FAAP20 MAP1LC3B2 SLA2 TAS1R3 TBC1D10B SKI CHD7 TMEM95 SFSWAP ARMC2 BRMS1 SSR1 CARD14 RGS12 ODAD2 CIMAP1D UNCX RTN4R PPP2R2D NRM TJAP1 SPATS2L AGO2 RAPSN MOB3A TLR3 PPP1R10 AOC3 GPRC5C SLC38A10 SLC12A7 FKBPL UACA TP63 INS-IGF2 COL11A2 ZBTB20 TSPAN4 ZFYVE21 GSTP1 ABR OTOF NHLH1 PXDN MAML1 LIME1 PPP1R18 IFITM5 CACNA1H MYLK2 BRD2 SLPI PRKAR1B VPS37B SLC12A4 PCNT RDH5 NFU1 PDGFRA KCNAB2 RAB35 KLF6 TRAM2 TNXB FOXK2 PACS2 CYB5R3 TRIM15 ARHGEF10 NEU4 ZNRF4 ZBTB47 CDH5 PSMG3 C1QTNF1 SYNPO PFKP GCK GATD3 LDHD IFFO1 C14orf180 CABP2 AVIL LY6D NAGLU RTL1 RRBP1 MYOZ1 CMTM7 ANKLE2 ADGRL1 PPP1R16A SLC41A3 ZNF469 ZC3H7A FAT1 PDLIM7 CYP4F12 IER3 ACTRT2 AHNAK2 TXNDC11 SH3PXD2B BAHCC1 KNDC1 ADAMTS2 CHD3 SLC45A3 TECR DENND3 BOLA2 HKDC1 STK32C DEFB124 SLC49A3 MB DGKD CFAP61 RNF186 PRTN3 PRCD JSRP1 ADARB2 CSNK1D GALNT9 SLX9 PCGF3 ESRRA FRMD1 LEFTY2 CUL1 SLC25A10 AHNAK GNAS ELFN1 LGALS1 MAST3 SYNPO2L EML1 IRF7 GAK SLC25A22 NWD1 MYH3 ADCY6 DNAH17 SOX8 RGMA FAM170B ROBO4 OSGIN1 TNF SLC43A3 LRIT1 KCNQ1 GPR146 C1orf159 BOK MRPL23 FTO LRRC14B AP2A2 TMEM130 TEX29 P2RX1 KCNA7 S100A2 LRP1 MYL5 ATF6B ITPRIPL2 AADACL4 GAA PLEC CIBAR2 TMOD4 RNF44 CYP2W1 XIRP1 DNAAF5 WRAP73 GAS2L1 STOX2 DIP2C ITGA7 SYNE2 CLIP2 MOB2 VGLL4 SLN HRH1 SNAI2 LMTK1 RPTOR PSORS1C1 C10orf71 SLC16A3 CEP170B ASB2 RPL3 HELZ2 SSBP3 CLCNKA MYLK CASQ2 ABCB8 FHAD1 PARVG PGBD5 IFT122 MORN1 ING5 ABCA4 HHATL LMF1 ZC3H12D ASB5 RASA3 POPDC2 DMWD AMPD2 SH2D4B LIMS2 DDO NR4A1 TNS1 UBXN6 COL4A1 MYH9 FGFR4 CTBP1 SLC27A3 JAKMIP3 TCF23 BRF2 RIN2 CLDN14 ARID3A ADGRB2 TIPE1 ADGRA1 GABRD SIGLEC1 PPP2R2C RGR NKD2 FERMT3 EBF3 ADRM1 WDR81 NFIC NUMA1 SLC7A1 ALDH3B1 PRKN LGALS3BP TAS1R1 HDAC4 GOLGA3 ARHGEF7 PLCH1 CABP4 AQP1 SLC12A9 NDUFS2 CDC42BPB SLC10A6 TREX1 OCSTAMP CCDC102A PDZD7 MGP PRKCZ SH3GL1 IQCE PHKG1 VWA1 UBTD1 NADK FAM107A SERPINA3 KCNN3 ABLIM1 ZMIZ2 STAT5A SORBS1 ASB10 BRD4 NCOR2 CHLSN ESR1 ZACN PDZK1IP1 FAM180B PDE10A FRMD8 SYN3 ACSF3 DHRS3 PLXNB2 IFI44L GGT1 NFIX CCR7 FBXW8 PRKAG3 BTBD3 RIMBP2 SPON2 MSI2 ATP11A CYTH3 CCDC89 COL18A1 TGM3 PER2 MCF2L ZDHHC11 LRP5 LSMEM1 MYO1D WNT11 SLC5A10 INPP5A AGPAT5 PLCH2 CHST15 PDCD1 IQCN RAB11FIP3 FGFRL1 TCIRG1 KCTD2 SNX8 KLHL25 PWWP2B OASL POLR1A CUX1 FAM181A PCK1 CYTH1 ACOX3 NAT14 PLA2G4B FBRSL1 KANK2 SPATA2L ADAMTS17 WDR20
Column: pgen.1005583.s010.xlsx-Table_S4_dDMR_genes-Unnamed_12

Genes (119): KMO SSU72 MYH9 PLEC NFKBIL1 UVSSA KCNQ1 EIF4E NFKBIA OPN4 TREX1 ATP11A CIMIP2B DAXX CACNG1 RNF144A FOXK2 IL18BP TXNRD2 XAF1 CYBC1 RNH1 NOD2 LYPLA2 FLOT1 ANAPC16 FITM1 EGLN2 CIRBP ZC3H12A C6orf47 TMEM140 BAHD1 GIMAP4 AGER MC2R BTBD3 IFIT2 GATD3 RPL13A IQCN VWA7 MYO9B KLHL26 BRF1 C5orf24 BTN3A2 DXO EML1 WDR90 NIT1 SPTBN1 RNF166 HCN2 CASP8 TENT5C EPN1 ARAP1 IGF1R SP100 TNXB AP2M1 MT2A KIF13A ADCK5 TEF PDIA6 SNX5 WDR46 IL32 IFI44L APOL6 LINGO1 ABR WIPI2 MIA2 PTPN7 LZTS1 FAM193A NEK3 MIB2 PPP2R2D SEC14L1 AKAP8L AGRP SH3BP5 THBS2 LRRN4CL IER3 RAP1GAP2 ZBTB20 RPL3 CCM2L ARHGEF10 DDX39B PEX10 LGALS3BP LRWD1 WNT11 TBC1D10B CARD6 KCNK2 BRD2 IGF2BP1 WIZ RILP IFT38 GET4 RER1 PCIF1 BOLA2 REXO1 FAM111A RSAD2 PFKP CARD14 GCFC2 DUSP1 LRRC8D
Column: pgen.1005583.s010.xlsx-Table_S4_dDMR_genes-Unnamed_21

Genes (52): TLR3 YWHAG SYNGAP1 DNAJC17 TNFSF13B CASP8 SP100 RGS14 GGT1 GNA12 RDH5 PPP1R10 NDUFC1 DDX39B BRD2 EML1 ABLIM1 FAM180A TEF MCC EPN1 HPS4 PCK1 GPRC5C TXNDC11 CAVIN2 GSTP1 SCGB1C1 ERLIN2 DAXX FCMR PLXNB2 SPIDR TREX1 SPTBN1 INPP5A SLC25A22 MOB3A RAP1GAP2 TBC1D10B TMEM140 ADPRHL1 PFKFB3 BTBD3 NUDT1 RNF213 TESPA1 CIRBP CCR6 OAS2 PLEC RTP4
Column: pgen.1005583.s010.xlsx-Table_S4_dDMR_genes-Unnamed_30

Genes (141): CBFA2T3 FOXC1 BAMBI PRKAR1B IRF8 LOC728743 DNMT3A SSBP3 PURA RPS6KA4 KDM2B MUC21 ZNF423 RAD51B SMAD6 CCDC85A LIMCH1 MSGN1 NFE2 OSBPL5 MYORG PPP1R1B CHSY1 ACTA2 CRIP2 SYNPO2 SCNN1A XAF1 DLG2 HMGA1 ALX4 SULT2B1 APOA1 C17orf67 FOXK1 ZFP42 PLEKHG7 PCSK6 ATXN7L1 GATA6 ERI3 ZNF713 CSPG4 TNXB TSPAN9 GSC GCNT2 SYNPO2L MYRF LAG3 ATP11A IRX1 NOTUM ADORA1 ICAM2 KCNIP4 CDH23 GDF2 NKX2-8 CAPN1 DNM3 SORCS2 ISLR ZBTB47 ZNF703 SACK1H GFOD1 SAG SORBS2 GATA2 SPON2 SMTNL2 NPR3 SMAD3 SHANK2 NECTIN4 FKRP GNB3 NTN1 SYNPO ANKRD2 SKIDA1 HAND2 PKDCC DCTN1 METAP1D PRDM10 BAIAP2L1 PITPNM2 TRIM26 LPCAT2 MN1 SIM1 NPL GABBR1 LRBA CLXN TFAP2C CCR6 AFF3 RBPMS HOXB1 DNMT3B HACL1 HPGDS KEL ZFHX4 CECR2 ZFPM1 ADGRA2 TRIO TBX3 BAHCC1 HOXB3 CHCT1 PLEKHH3 WNT6 HDAC4 ID3 BCL11B PPP1R13L SMOC2 SKAP2 HOXB5 TFAP2A CD83 NR4A2 PHLDB3 MTOR WNT9A ZC3H11A PAX8 STIL SLC60A1 RARG CUEDC1 NR2F2 TWIST2 TFAP2B FGFR2 GAK
Column: pgen.1005583.s010.xlsx-Table_S4_dDMR_genes-Unnamed_39

Genes (381): GGN LTBP3 PARP12 SLC39A14 DLGAP2 KRT8 LAG3 NBEA NR2F2 ELF3 ACOXL TRIM72 FRMD4A TCEANC2 TASOR2 ZFP36L2 CTBP2 NFIX SOX6 ALX3 PLEKHG5 DUSP6 TBCD PAX8 MIB2 NEURL1B HAPLN1 SALL4 COL12A1 CDK6 HLX LBX1 TET3 INPP5A DUSP5 PHLDB3 GABRB3 SIX2 HIF3A ALX4 CCDC88B SPON1 PAX3 RING1 HMGA1 ACTRT2 DMRT1 WT1 ZNF414 GFRA1 GDF1 PON1 LRBA MYT1L FZD1 TBX15 CAPZB GFI1 SSH1 CBFA2T3 DMTN SLC7A7 RFX1 IZUMO1 ZNF532 CCDC167 NICN1 SEMA3B SDK1 NFATC1 TNS3 PRKCH DNMT3A RUFY4 KDM6B APP B3GALT4 SLFN13 RMI2 TRPM4 CDH15 SLC12A7 BCL3 SMAD7 LMF1 USP10 ARHGAP39 TSHZ3 LIMCH1 LRMDA FBRSL1 BARX2 TBC1D16 SETD3 PRDM8 WIPF3 PITX1 NKX2-5 EPHX1 EGFL8 LTBP4 IRX3 RTKN JSRP1 PRRX1 TMPRSS3 UBAP1L SCARF2 ABR CDKN3 ATP11A SOBP CABLES1 CIMIP1 GLI3 SLC12A4 CHN2 LRRC28 RABL6 KCNA5 SHANK2 EFNA3 MARK2 SLC38A10 GIPC2 VAX2 SLC26A11 PRPH FXYD1 FOXP2 SKIDA1 MYRF SERTAD4 TMEM88 OSBPL5 CCDC92 CCDC42 PTPRE RGMA CBX2 NUAK1 DRD4 ZNF490 PURA ITM2C TCF21 SORCS2 SCARB1 ZFTA EOMES RGL2 RXRA SEMA6C CASZ1 ARID5A TMEM51 NOL10 PDGFRA RAD51B PLPPR2 H1-0 AEBP1 DDX54 PPP2R2A PRDM16 RABGAP1L SMAD3 SLC27A1 NR4A2 ANK1 SIPA1 RBP1 MON1A GGT7 DOK6 KCNC4 ATXN7L1 ZMYM5 BRD1 PCDHGC5 DCTD AFF3 TBX2 CELF2 CNTNAP1 SMAD6 KLHL14 CBX4 KCNN3 SLC23A1 FOXD2 TNFRSF1A CCDC85A LARP1 DNMT3B CXCL12 PLEKHA2 RIPK4 HPCAL1 BNIP3L SARM1 CDYL SIX6 HOXA1 IRX4 CYP26C1 LAD1 OSR2 C1QL4 MEX3A HHEX ESAM AATF MDGA1 OTX1 DMRT2 COMMD3-BMI1 SLC49A3 GLI2 MAP3K6 LPIN3 GDNF C19orf67 EPHX3 AHDC1 SIX3 ELMO3 GAREM1 MAD1L1 C1QL1 IFITM1 KDM2B FAM169A MEST ZDHHC1 FOXH1 LXN DIP2C DMRT3 FOXC1 CLIC1 PITX2 CDKN2C CCND1 MYO10 SYNGAP1 SIM1 ZIC4 EHBP1L1 TNXB CCDC102A CAPN1 GMDS MNMIP1 SEC14L1 COLGALT1 TAMALIN RPH3AL TMEM102 EPHB3 ZFP42 FOXK1 SHROOM3 GABBR1 LY6G5C TMEM190 CD83 ZBTB16 GSC GPC1 ASAP3 NCR2 C8orf58 GRHL3 COP1 TMPRSS5 BCL11A ASB3 DHRS3 KCNH2 SP9 SLC16A5 MACROH2A1 VSIG8 PDPN KIFC3 NEUROG2 RFX8 MGAT4B MEIS1 ADGRA2 ELF5 MAGI1 PROX1 DHX32 SMOC2 DLGAP1 RAI1 SPEG ZIC1 NODAL HORMAD2 PTPN6 HOXB1 AGAP1 NFIC LAMC2 RCSD1 INS-IGF2 NFIB SLC4A2 TRIO SERPING1 JARID2 SPACA6 CDK15 LTBR PIP5K1C CHSY1 PLEKHG3 NCOR2 NSD1 SFRP2 PKDCC LMX1A ESRRG ISLR2 GFOD1 XRN2 SLC6A9 SMARCA2 NFYA FZD7 FAM110D MCF2L PPP1R3G TGFB1I1 MYCL PAX1 PLEKHH3 P2RY6 ALDH1A3 GLTPD2 RUNX2 PMAIP1 CDH23 SDCCAG8 KCNK7 GJD3 ABAT ANKLE2 RPS6KA4 C17orf107 MYO18A CCN4 LZTS3 METAP1D UNCX ZNF653 SUN1 GSE1 ZFR ZBTB7A SLC16A3 ALPK2 GRHL2 PRKAR1B CHRD MAFA ARHGAP23 CIRSR WNT5A LRRFIP1 PIWIL4 MN1 CDX1 MACROD1 PRRT1 NAV1 FOXP4 NOSIP
Column: pgen.1005583.s010.xlsx-Table_S4_dDMR_genes-Unnamed_48

Genes (755): HOXC4 CTSZ OPA3 GRIK2 PRDM1 CYP26B1 NAV2 METAP2 HEY1 TEAD3 LRMDA ARHGEF25 BLCAP DNHD1 SSC5D HSF4 INHBB C17orf107 NFYA STAB1 KLHDC7B HOXD9 BAALC ZNF703 PSMB9 PDGFRA NFATC1 FBRSL1 EPHB3 NSD1 CCDC85A TMEM278 PTPRF FGF1 APOB RASA3 HSP90AA1 SERPING1 SIX2 WNT5A EIF2B2 DDR1 CPT1A ZFAND3 PLEKHB1 CHRNB1 GRB10 CLN8 TBX3 SLC16A5 MUCL3 SPEG PCDHGC3 CD9 GSC USP44 RHOD PLAGL1 TSPAN4 TULP1 TNFRSF1A FGF18 EVX1 CAPN1 CRTC1 PROX1 MEF2C FBLN1 HOXA3 LCP1 FBXO2 BOLA2 SLC7A7 TNNC2 RASSF2 SELENBP1 TMSB10 HOXD3 HIF3A SLC22A8 NUAK1 GPC1 DLL4 LRRFIP1 ARHGAP27 AGAP1 KLHDC8A TMEM139 PIP5K1C P4HB RPH3AL SLC39A14 NIBAN1 TAFA3 PLCB2 SBNO2 IRX5 SLC51A DUSP6 TBC1D16 DMBX1 ADGRL3 RCAN2 MESP1 TBX2 PRKCZ ID3 KLHL35 MSX1 CFAP251 SLC6A9 PTP4A3 EXOC3L4 APCDD1 MYRF CFAP74 HYAL2 VWA1 KIAA1614 OXTR DIXDC1 NR1H3 SUSD2 LRRC4 EPM2AIP1 ANKRD63 FOXD2 KCNJ5 IGDCC4 CCNI2 CNTNAP1 CFAP73 LFNG SP6 FOXC1 NCR2 NLGN2 CHST2 PRR15L TBX4 MCF2L ZBTB18 PLEC RASGRP2 HOXD4 NKX6-3 RASGEF1A DNMT3A LMNTD1 MIB1 FYB2 PROC PON1 WWP2 KCNE3 RP1L1 CRACR2B MSANTD1 ENDOV ZNF503 TTF2 PLXNB2 LMTK1 PTPRN2 HTRA4 GNG4 CA14 FBXL8 SALL4 ISYNA1 NODAL KLHDC4 ZC3H12D GPHA2 SLC38A2 C1QB TRIM26 PRMT2IP MYOG DPEP1 SOX6 NRN1 KDM6B HMCES NR4A2 RUFY4 TSHZ3 ITPKA RNF19B RGMA MLNR COL1A2 ANXA2R UNCX KAZALD1 COL16A1 NBPF10 ZNF710 REC8 PACS2 RAD51B STIMATE-MUSTN1 SPOCD1 MARCKSL1 IFFO2 ASB3 PITPNM3 CDH23 PLBD1 H1-1 ATP2A3 ITGA3 FOXP1 SORCS2 CCDC88C KCNA4 EXOC3L1 CYRIB CLDN4 PIWIL4 RTKN MEIS1 NR2E1 SLC12A3 IFNL2 CMTM5 GATA4 ITGB6 CPM FMOD ADM SAXO4 KCNJ12 IGFBP2 TNFAIP2 MCIDAS PITPNM2 ALX4 SLC12A7 DRD4 LRRN4 COL2A1 PYGM FOXA1 DDAH2 SLC39A2 BAHCC1 FBXW11 NRG2 DYSF IFITM1 OTX1 HES1 ZFP42 PAX2 SLC4A2 MYO15B SERINC5 C1QL4 ID2 ALX3 GOPC PRRT1 ERCC6 PTK2B HTT EXPH5 DGKG LRP5 USP46 GSDME CERS4 NEDD4L GGN HAPLN1 LTBP3 FAAP20 TIMP4 SLC23A1 FOXF2 DLGAP2 PPM1L COL18A1 HOXD11 AJUBA HPCAL1 MYEOV VSIG8 FNDC11 RBMS1 TAF4 FOXP4 MAFA RASSF5 ABAT PDE2A VWF NYNRIN SEMA3B TXNRD2 DRC3 RUNX1T1 GATA2 KIF26A ESR1 PTCH1 CABLES1 STAU2 PHLDB1 AHDC1 ADGRA2 ANKRD65 FOXK1 OTOP3 OLFML1 RBP7 TWIST1 KIF13B HSPA12B IQCE EGFL8 TCF19 CATSPERT UPB1 MARCHF10 FERMT1 NCOR2 SYTL1 SNX29 SLITRK1 FOXJ1 SHANK2 RAI1 PRR15 SLC17A9 COMMD7 ADORA3 TMEM92 EBF1 C12orf75 SATB2 ZBTB16 HOXA4 CNKSR1 ITGA6 ADIRF BCAT1 BACH2 SMAD7 LY6G5C CHN2 SOAT2 LRFN3 DLL1 HCRT HPN TMEM88 MACROD1 EMILIN1 SNED1 CSDC2 SNAP47 LMF1 HOXB1 SEC14L4 CTBP2 SGK1 SOBP RNF135 MEOX1 GRK5 GRIK4 NFAM1 SMAD6 CSF1 CHI3L1 IMPDH1 TINAGL1 DHRS3 TMCC1 VAX2 LMO3 WDR37 TRIP6 GABBR1 STON2 VENTX TET3 MARVELD2 CYP26C1 FZD7 GDNF CLU HAND2 WNT5B CEBPA VMP1 SIM2 NPR3 NOC2L GSE1 CDH3 ZC3H3 DUOXA1 KDM2A DUSP1 ZFP36L2 NEFH HMG20B ELN NR2F1 GMDS ZSCAN10 DIP2C LCK PON3 F2RL1 RPTOR CLSTN1 ARHGEF19 ANKMY1 MUC2 ERRFI1 TMEM119 ABTB3 C1QL1 RUVBL1 AKAP12 CDKN1C BMP4 LSP1 FLI1 GAD1 TESMIN CXXC5 LIPC SACK1A HOXB9 IZUMO1 SYNE3 ATP1A2 EGFR SBK3 PRELP ZNF490 TMEM161B TRIM54 EFNA3 SDCCAG8 SLC16A11 B4GALNT1 NYAP1 BIK DLGAP3 CAPZB ZC3H18 SSH1 FGFRL1 MIDEAS SYNGAP1 PLEKHG3 DAB2IP ADCY4 GATA3 KCP AANAT TTYH3 ARHGEF38 LIMCH1 IGFBP3 GP5 HOXC9 H1-0 TNFRSF10D CBX4 TSPAN9 WDFY4 SLC49A3 SEMA3G RNF157 RASGEF1C PPY TUBA1C USP43 IRF7 KLHL14 IGFBP4 SKI FAM167B PLXNB1 PRPSAP1 RAP1GAP ZIC4 SORBS2 ISLR AQP1 HOXB5 ZNF423 RBM19 SMAD3 WNT11 LTBP1 SPOCK2 HOXA11 FGFR2 MAD1L1 RPRM COL4A2 ANK1 TDRP COLGALT1 SLIT3 IL17RE ANK3 FOSB AMOTL2 PRDM16 VAC14 CLMP PARD3 ECEL1 SEMA6C ESRRG CASZ1 STARD10 SGPP2 KCNQ1 IGFBP1 NKX2-5 MAFB CD248 MAP1LC3B2 BUB3 ZNF414 PTPRE FZD5 AGAP3 ZBTB7C GLI2 GCK LBX1 MAP3K6 LIMS2 FBRS MACROH2A1 MARVELD1 DYNLT5 ACTG1 DPF3 DCSTAMP CAMTA1 PNPLA1 RIPK3 POMC NT5DC2 ADGRB1 STIL C19orf67 METAP1D SP5 BARHL2 LYNX1 CUX2 SRRM3 SLC7A5 NCOA1 FILIP1 GPR68 BCL11A FGR TWIST2 HOXA1 PCOLCE MFAP4 IER3 MAB21L4 COCH FBXO47 CD300LG RBP2 TNS3 ELF3 TOR4A ZDHHC1 NRXN2 TCF21 HOXA10 CREB5 PLEKHA4 AFF3 ZNF532 SIX1 MAP1A NCCRP1 CLDN19 LRBA DMTN RARG KRTCAP3 ASPNAT TAB1 KLHL26 NRM PLCL2 OSR2 CPLX1 CORO2B FOXS1 CYP1B1 INPP5A HSPB9 HHEX DHX58 EGR3 GGT7 NAV1 AUTS2 HOXB4 SHANK1 SP7 TMEM175 RBPJL TUBB MIB2 MEX3A LHX6 CCDC33 SLC16A3 PITX1 INF2 SHH TMEM213 SHROOM1 PURA REEP1 SLC44A4 SNX31 KIFC3 KRT8 FLNC FXYD1 PVR TBR1 VRTN EVI5L CASR HLX OXT SECTM1 PPP1CA MYO7A PTP4A2 ABR FGF11 FOXA3 HOXA7 LTK CBX8 LY6G6F MRPL23 GDF1 KDM2B PRR35 PLEKHA2 NHSL3 KIZ ALPK1 G6PC3 DHH CDK15 CCNE1 COPZ2 HVCN1 SIX3 NFIC TBX1 FERD3L PAX6 TIFAB HOXB3 TRIO MAN2A2 KLHDC7A TENM3 HOXA6 HORMAD2 C1orf210 FOXL1 RYBP NEURL1B IRX3 LBX2 ITPKB TAMALIN LRTM1 ZFHX3 CHCT1 MYO1C LAG3 BCL9L SKAP1 OPLAH C1QTNF3 DNMT3L SPINT1 CHLSN NR2F2 RPA1 SYCN KCNK7 TACC3 SLC4A11 KCNK9 SPON2 GPAT4 RCOR2 SIK1 THBS2 XYLT1 SLC6A4 FSCN1 C11orf21 CARD14 HOXA13 PLEKHH3 SPSB1 RADIL RFX1 RRAD TRAK1 MN1 RASSF1 C1RL KIAA0930 RALGAPA2 RING1 TNXB NMU PXDC1 B3GNT5 NDUFS6 ANKRD13B RARA DACT1 CDX1 BCL3 UBAP1L SKIDA1 RPS6KA4 MON1A DCLK1 CYTH2 HMGA1 CLMN ANK2
Column: pgen.1005583.s010.xlsx-Table_S4_dDMR_genes-Unnamed_57

Genes (318): LFNG RNF220 SLIT3 PRDM16 NR4A2 BCL11A WNT5B NOTUM FBRSL1 PBX1 SIX3 ESRRG DYSF MEX3A SIX2 DDR1 RFX1 ALDH1A3 ASB3 GLI2 MCF2L RARG STK3 RER1 RAD51B EYA4 IFITM1 MEOX1 KDM6B FBN2 LBX2 MGAT4B DOK6 TAMALIN EBF1 RHOB HOXC4 DOK1 SDCCAG8 SYTL1 RCOR2 OSBPL3 ATP11A PNMA8B RASAL3 SLC12A7 CHN2 HAND2 SMAD6 SLC44A4 SOST SMOC2 ZNF653 ZFTA GABBR1 CBX4 ERI3 STK10 FZD7 LCTL ARHGAP39 FOXS1 RPS6KA4 RUNX3 PACS2 AMPD3 ALKAL2 MIB2 NR2F2 MAP3K7 CDKN3 DRD4 HMG20B CYP26C1 MAP3K6 RAI1 MYEOV TBX3 FOXA2 AANAT IQCE ATG4B TYK2 UBAP1L KCNQ1 GMDS ABCA4 CDX2 ABR PHLDB3 CASZ1 HOXD3 INPP5A TNFAIP2 NOSTRIN ANAPC16 HOXB1 SLC6A9 PCDHGC5 ZC3H3 TRPM4 TMEM51 LRRFIP1 FLI1 CBFA2T3 ACOXL DTX1 PKDCC METAP1D SPSB1 AHDC1 RBMS1 VAX2 GSE1 POMC SLC1A4 BCAT1 PRRT1 IGFBP6 LDB3 LIMCH1 EBF2 SHROOM3 NHSL3 RING1 CYP1B1 HSPB9 ADA2 TSHZ3 LAG3 HDAC4 LRRC28 ZNF532 VRTN FGFR2 SMARCA2 CDH23 SYNGAP1 CWC27 PTGR3 RRAGD BCR HOXA3 ZNF787 ZNF414 ABAT SLC4A2 SMCO4 SH2D3C FOXK1 KDM2B PLEKHH3 SPEG CD58 HPCAL1 COL18A1 CLDN6 DTX3 CCDC57 COLGALT1 ARRB1 ANGPT1 ITGB6 FGF11 KRT8 PCOLCE CRYL1 ID3 CRTC1 ALOX12 ARHGAP23 HMGA1 DDX54 SOX6 SMAD3 ZFYVE28 MAFK TMPRSS9 TLE2 ARHGAP45 SEMA5B MYORG EGFL8 AFF3 KCNF1 ZFHX3 DHX32 KLHL35 NAV2 HOXB3 NCR2 ANTXR2 TNRC18 CGNL1 GFI1 ANP32A CAPN1 PLEKHB1 BACH2 FBRS CCDC102A SETD3 IL36R ALX4 SCN1B AEBP1 TCF7L1 NBEA LRRN1 ZFP36L2 TMEM88 CAMKK1 MAD1L1 ERICH1 ZFR HPSE2 IGDCC4 CCDC33 MSX1 CDX1 TNXB PSMB2 ZNF423 NFIC TBX4 NKX6-1 DIP2C SMAD7 RCAN2 ZBTB16 LRBA ALPK2 HOXB5 MACROD1 GJC2 NFIX SERPING1 TSPAN9 DRC3 ZBTB7A TBKBP1 FXYD1 TESMIN PARVB HLX SKI CRACR2B ELMO3 TNFAIP8 LMF1 HAPLN1 LMO3 DNMT3A BLCAP S1PR5 SLC7A7 BCL3 CAPN2 ZNF358 P2RY6 CBX8 ANKRD63 FOXF2 SORCS2 LRMDA SHROOM1 DLL4 CLIC6 MYO1C CNTNAP1 CRIP2 HTRA4 SYNGR1 SLC23A1 ZDHHC1 MIDEAS TRIO RPUSD4 INS-IGF2 SKIDA1 ALPK1 MRPL23 LRRC4 WNT11 MN1 NTN1 EBF3 LTBP3 OTX1 MAPK8IP3 PROX1 NT5DC2 SOX8 LRFN3 PAX8 NODAL PRDM8 FOXC1 CDH3 MTSS2 NEURL1B PON1 RGMA LHX6 CPEB3 GDNF SLC38A2 GPC1 PARP10 GSC PURA DNMT3B DUSP6 MSC PTPRU TMEM278 CABLES1 PIWIL4
Column: pgen.1005583.s010.xlsx-Table_S4_dDMR_genes-Unnamed_66

Paper: PMC4619663
